Gene lists read by software from the paper's tables and supplementary files (Rummagene). Names were converted to human gene symbols, whatever the organism studied; row order is not kept.

Genes (1685): A1BG AAK1 ABHD5 ABI3 ABLIM1 ABR ABTB1 ACAA1 ACADVL ACAP1 ACAP2 ACOT9 ACOX1 ACSL1 ACSL4 ACTB ACTG1 ACTN1 ACTN4 ACTR2 ACTR3 ADA2 ADAM10 ADAM15 ADAM17 ADAM8 ADAP1 ADAP2 ADCY7 ADD3 ADGRE2 ADGRE5 ADISSP ADPRM ADTRP AFTPH AGFG1 AGO4 AGPAT2 AGTPBP1 AGTRAP AHNAK AHR AIF1 AK5 AKAP13 AKIRIN2 AKR1A1 ALDH2 ALDH3B1 ALDOA ALKBH7 ALOX5 ALOX5AP AMPD2 ANAPC16 ANKRD55 ANO6 ANP32B ANPEP ANTKMT ANXA1 ANXA2 ANXA2R ANXA4 ANXA5 AOAH AP1B1 AP1S2 AP2A1 AP2B1 AP2M1 AP2S1 AP3S1 APAF1 APBA2 APEX1 APLP2 APMAP APOBEC3A APOBEC3C APOBEC3G APOBR AQP3 ARAP1 ARAP2 ARF1 ARF3 ARF5 ARF6 ARFGAP3 ARHGAP18 ARHGAP24 ARHGAP26 ARHGAP27 ARHGAP4 ARHGDIA ARHGEF10 ARID3A ARL5A ARL6IP5 ARL8A ARL8B ARPC1B ARPC2 ARPC3 ARPC4 ARPC5 ARRB1 ARRB2 ARRDC1 ASAH1 ASAP1 ASCL2 ASGR1 ATF6B ATF7IP ATF7IP2 ATG16L2 ATG3 ATM ATOSB ATOX1 ATP11A ATP1B3 ATP2B1 ATP2B4 ATP5F1B ATP5F1D ATP5F1E ATP5MC3 ATP5ME ATP5MF ATP5MJ ATP5PB ATP6AP1 ATP6AP2 ATP6V0A1 ATP6V0B ATP6V0C ATP6V0D1 ATP6V0E1 ATP6V1A ATP6V1B2 ATP6V1F ATXN1 AURKAIP1 AZI2 B2M B4GALT1 B4GALT4 BACH1 BACH2 BAG1 BASP1 BAX BAZ2B BCAP31 BCAS4 BCKDK BCL10 BCL11B BCL2 BCL2A1 BCL6 BCL9L BDP1 BEX2 BEX3 BICD2 BID BLOC1S1 BLVRA BLVRB BMP2K BOD1L1 BRI3 BRK1 BSG BST1 BST2 BTF3 BTG1 BTK C12orf57 C12orf75 C19orf38 C1QBP C1orf162 C20orf204 C3AR1 C5AR1 C6orf62 C9orf72 CALHM2 CALHM6 CALM2 CALML4 CALR CALU CAMK1 CAMK4 CAMKK2 CANX CAP1 CAPG CAPN2 CAPNS1 CAPZA1 CAPZA2 CAPZB CARD16 CARD19 CARS2 CASP1 CASP4 CAST CAT CBR1 CCDC47 CCDC50 CCDC66 CCDC88A CCDC88B CCL5 CCND3 CCNY CCPG1 CCR1 CCR2 CCR7 CD14 CD163 CD164 CD1D CD247 CD27 CD28 CD300A CD300E CD300LF CD302 CD33 CD36 CD37 CD3D CD3E CD3G CD40LG CD44 CD46 CD5 CD53 CD58 CD6 CD63 CD68 CD7 CD74 CD81 CD86 CD93 CD99 CDA CDC42 CDC42EP3 CDC50A CDK2AP1 CDK2AP2 CDK5RAP3 CDKN1C CDKN2D CDV3 CEBPA CEBPB CEBPD CEP170 CEP350 CEP68 CERT1 CFD CFL1 CFLAR CFP CGAS CHCHD2 CHD1 CHD3 CHD9 CHMP1B CHMP2A CHMP4B CHMP7 CHP1 CHST11 CHST15 CIAO1 CIAO2A CIAO2B CIITA CIMAP1B CKAP4 CKLF CLCN3 CLCN7 CLEC12A CLEC2B CLEC2D CLEC4A CLEC4E CLEC7A CLIC1 CLN5 CLTA CLTB CLTC CMIP CMTM3 CMTM6 CNDP2 CNPY3 COLGALT1 COMMD6 COMMD8 COMT COPA COPE COPS9 CORO1A CORO1C COTL1 COX17 COX5A COX5B COX6A1 COX6B1 COX7A2 COX7B COX7C COX8A CPPED1 CPQ CPVL CREB1 CREB5 CREG1 CRIP1 CRTAP CRYBG3 CSF1R CSF2RA CSF2RB CSF3R CSGALNACT2 CSK CSKMT CSNK2B CST3 CST7 CSTA CSTB CTBP2 CTDSP1 CTNNA1 CTSA CTSB CTSC CTSD CTSH CTSS CTSZ CUX1 CX3CR1 CXCL16 CXCR3 CXCR4 CYB561D2 CYB5R3 CYB5R4 CYBA CYBB CYFIP1 CYFIP2 CYLD CYP1B1 CYP27A1 CYP51A1 CYRIA CYRIB CYSTM1 DAPP1 DAZAP2 DBI DBNL DCAF7 DCAF8 DDAH2 DDIT4 DEF8 DEK DENND10 DENND2D DENND3 DENND4B DGKA DHRS7 DIAPH1 DIAPH2 DICER1 DMXL2 DNAJA1 DNAJB12 DNAJC1 DNAJC13 DOCK2 DOCK5 DOCK8 DOK1 DOK2 DOK3 DPYD DPYSL2 DSE DUSP1 DUSP22 DUSP23 DUSP6 DYNC1LI1 DYNLL1 DYNLT1 E2F3 EAF2 EDEM3 EEF1A1 EEF1B2 EEF1D EEF1G EEIG1 EFHD2 EFR3A EHBP1L1 EID1 EIF2AK2 EIF2AK4 EIF2S3 EIF3A EIF3D EIF3E EIF3H EIF4A1 EIF4A2 EIF4E2 EIF4EBP1 EIF4EBP2 EIF4G3 EIF6 ELOB ELOC ELOVL5 EMB EMILIN2 EMP3 ENO1 ENTPD1 ENY2 EP300 EPB41 EPB41L3 EPHX2 EPN1 EPS15 ERCC1 ERGIC1 ERICH1 ERP44 ESRRA ETFA ETHE1 ETS1 ETS2 ETV6 EVA1B EVI2A EVI2B EVI5 EVL EZR F13A1 FAM110A FAM177A1 FAM204A FAM89B FAM91A1 FAR1 FAS FAU FBL FBLN5 FBP1 FBXL5 FBXW5 FCER1G FCGR1A FCGR2A FCGR3A FCGRT FCHO2 FCHSD2 FCMR FCN1 FERMT3 FES FEZ2 FGD2 FGD4 FGL2 FGR FHIP2A FHIT FKBP15 FKBP1A FKBP5 FLI1 FLII FLNA FLT3LG FMNL1 FNDC3A FOS FOSL2 FOXP1 FPR1 FRAT2 FRMD4B FRY FTH1 FTL FUCA2 FUOM FUS FYB1 G6PD GAA GABARAP GALK1 GALNT7 GAPDH GAPT GAS7 GASK1B GBP5 GCA GCC2 GCH1 GDI2 GET3 GIMAP1 GIMAP5 GIMAP7 GIMAP8 GIT2 GLIPR1 GLIPR2 GLRX GLTP GLUL GM2A GNAI2 GNAI3 GNAQ GNAS GNB1 GNB2 GNB4 GNG10 GNG2 GNG5 GNLY GNS GOLGA8A GPBAR1 GPCPD1 GPR65 GPX4 GRB2 GRINA GRK2 GRK3 GRN GSN GSTO1 GSTP1 GTF2I GUK1 GYG1 GYPC GZMA GZMK H2AC6 H2AZ1 H3-3A H3-3B H4C3 HACD4 HADHB HAVCR2 HCK HCLS1 HCST HDAC9 HDLBP HEBP1 HEBP2 HELZ HERPUD1 HEXB HGSNAT HHEX HIF1A HIGD2A HINT1 HIPK3 HK1 HK3 HLA-A HLA-B HLA-C HLA-DMA HLA-DMB HLA-DPA1 HLA-DPB1 HLA-DQA1 HLA-DQA2 HLA-DQB1 HLA-DRA HLA-DRB1 HLA-DRB5 HM13 HMGB2 HMGN1 HMOX1 HNMT HNRNPA1 HNRNPH2 HOMER3 HOOK1 HOOK3 HOPX HRH2 HSBP1 HSBP1L1 HSD17B11 HSF2 HSP90B1 HSPA1A HSPA4 HSPA6 HSPA8 ID2 ID3 IDI1 IDS IER3 IER5 IER5L IFI16 IFI27L2 IFI30 IFI44L IFITM1 IFITM2 IFITM3 IFNGR1 IFNGR2 IGF2R IGFBP7 IGFLR1 IGSF6 IKBIP IKZF1 IL10RA IL10RB IL13RA1 IL15 IL17RA IL18 IL6ST IL7R ILK IMPA2 IMPDH1 INPP4B INPP5D INPPL1 IPCEF1 IQGAP1 IQGAP2 IQSEC1 IRAK3 IRF1 IRF5 IRF7 IRF8 IRS2 ISG15 ISG20 ITCH ITGA4 ITGA6 ITGAL ITGAM ITGAX ITGB1 ITGB2 ITK ITM2B ITPR2 ITPRID2 ITPRIPL2 ITSN2 JAK2 JAML JDP2 JOSD2 JPT1 JUND KCNE3 KCTD12 KDELR2 KDM1B KDM7A KIAA0513 KIAA0930 KLF10 KLF2 KLF4 KLF6 KLHL18 KLHL5 KLRB1 KLRG1 KMT2E KPNA1 KRT72 KRTCAP2 KTN1 KYNU LACTB LAIR1 LAMP1 LAMP2 LAMTOR1 LAMTOR2 LAMTOR4 LAP3 LAPTM4A LAPTM5 LAT LAT2 LBH LBR LCK LCP1 LDHB LDLRAP1 LEF1 LEPROTL1 LFNG LGALS1 LGALS2 LGALS3 LGALS9 LILRA1 LILRA2 LILRA5 LILRB1 LILRB2 LILRB3 LIMS1 LIPA LMAN2 LMO2 LMO4 LPCAT1 LPCAT2 LPGAT1 LRP1 LRRC25 LRRC75A LRRFIP1 LRRFIP2 LRRK2 LRRN3 LSM10 LSM5 LSM6 LSM7 LSP1 LST1 LTA4H LTAP1 LTB LTBP3 LTBR LY86 LY96 LYAR LYL1 LYN LYST LYZ MACF1 MACROH2A1 MAF MAFB MAL MAML2 MAN1A1 MAN2B1 MANBA MAP2K2 MAP2K3 MAP3K11 MAP3K20 MAP3K3 MAP3K8 MAPK1 MAPK14 MAPKAPK2 MAPKAPK3 MARCKS MATK MBD2 MBD4 MBOAT1 MBOAT7 MBP MCL1 MCTP1 MCUB MDH2 MDM2 ME2 MEF2C MEFV MEGF9 METRNL METTL9 MFSD1 MGAT1 MGAT4A MGST1 MGST2 MGST3 MICAL1 MICAL2 MICU1 MIDN MIEN1 MIS18BP1 MLKL MLLT3 MNDA MOB1A MORF4L1 MOSPD2 MPEG1 MPP1 MPST MRPL50 MRPL51 MRPS33 MS4A6A MS4A7 MSN MSRB1 MT-ATP6 MT-CO1 MT-CYB MT-ND3 MT-ND4 MT2A MTAP MTCH2 MTDH MTIF3 MTMR14 MTPN MTSS1 MXD1 MXD4 MYADM MYBL1 MYC MYD88 MYDGF MYH9 MYL12B MYL6 MYO1F MYO1G MYO9B MYOF MZT2B NAA16 NAA38 NAA50 NAAA NABP1 NACA NACC2 NADK NAGA NAGK NAIP NAMPT NAPRT NBEAL2 NBN NBPF14 NCF1 NCF2 NCF4 NCKAP1L NCOA1 NCOA2 NCOA4 NCOR2 NDFIP1 NDUFA1 NDUFA13 NDUFA7 NDUFB10 NDUFB2 NDUFB7 NDUFC2 NDUFS6 NDUFS7 NELL2 NFAM1 NFE2 NFKBIA NHSL2 NIBAN1 NICOL1 NINJ1 NIPAL3 NKG7 NLRP3 NME2 NMI NOG NOP10 NOP53 NOP56 NOSIP NOTCH2 NPC2 NPL NPM1 NQO2 NRG1 NRGN NRROS NSA2 NSMCE1 NT5C NT5C2 NUCB1 NUCB2 NUDT16 NUDT3 NUMB NUP214 NXF1 OAS1 OAZ1 OAZ2 OCIAD2 OGFRL1 ORAI2 OS9 OSBPL11 OSBPL8 OSCAR OSTF1 OTULINL OXNAD1 P2RY13 P4HB PAFAH1B1 PAK1 PAK2 PARK7 PARP1 PARP14 PARP9 PARVG PAXX PCBD1 PCED1B PCMT1 PDCD6IP PDE3B PDE7A PDIA3 PDIA6 PDK1 PDK4 PDLIM2 PDLIM5 PDPK1 PDXK PEA15 PEBP1 PECAM1 PELI1 PEPD PET100 PFN1 PGAM1 PGD PGGHG PGK1 PGLS PHC2 PHF20L1 PHF21A PHPT1 PICALM PIEZO1 PIK3AP1 PIK3IP1 PILRA PIM1 PIM2 PITPNA PITPNC1 PKM PKN2 PLAAT3 PLAUR PLBD1 PLCB2 PLCG2 PLD3 PLEC PLEK PLEKHA2 PLEKHB1 PLEKHO1 PLEKHO2 PLIN3 PLP2 PLSCR1 PLXDC2 PLXNB2 PLXNC1 PLXND1 PNPLA6 POLD4 POLE4 POLK POLR2J POLR2J3 POLR2L POMP POU2F2 PPA1 PPCS PPIB PPIP5K2 PPM1F PPM1G PPP1CA PPP1R18 PPP1R2 PPP1R7 PPP1R9B PPP2R5A PPP3CA PPP4C PPP4R1 PPT1 PRAM1 PRCP PRDM1 PRDX1 PRDX3 PRDX5 PRELID1 PREX1 PRF1 PRKACA PRKAR1A PRKAR2A PRKCA PRKCB PRKCD PRMT2 PRNP PRR13 PRR14L PSAP PSEN1 PSENEN PSIP1 PSMA4 PSMA6 PSMA7 PSMB10 PSMB2 PSMB3 PSMB4 PSMB6 PSMB8 PSMB9 PSMD4 PSMD8 PSME1 PSME2 PSTPIP1 PTAFR PTBP3 PTGER2 PTMS PTP4A2 PTPMT1 PTPN12 PTPN18 PTPN6 PTPRE PTPRJ PTRHD1 PTTG1IP PYCARD PYGL QKI QPCT RAB10 RAB11FIP1 RAB1B RAB24 RAB27A RAB2A RAB31 RAB32 RAB3D RAB5C RAB5IF RAB8A RAB8B RABAC1 RABGAP1L RAC1 RACK1 RAD23B RALB RAP2B RAPGEF1 RAPGEF6 RARA RASA2 RASA3 RASGRP2 RASSF1 RASSF2 RASSF4 RB1 RBCK1 RBL2 RBM47 RBM8A RBP7 RBPJ RBX1 RCAN3 RCBTB2 RCOR1 RCSD1 REEP3 REEP5 REL RELT RER1 RETREG1 RGCC RGL2 RGS10 RGS18 RGS19 RGS2 RHOA RHOB RHOC RHOG RHOH RHOQ RIC3 RILPL2 RIN2 RIN3 RIT1 RNASE6 RNASEK RNASET2 RNF10 RNF13 RNF130 RNF141 RNF144B RNF149 RNF157 RNF166 RNF181 RNF24 RNF7 RNH1 RNPEP ROCK1 ROCK2 ROGDI ROMO1 RP2 RPAP2 RPL10 RPL10A RPL11 RPL12 RPL13 RPL13A RPL14 RPL15 RPL17 RPL18 RPL18A RPL19 RPL21 RPL22 RPL23 RPL23A RPL24 RPL26 RPL27 RPL27A RPL28 RPL29 RPL3 RPL30 RPL31 RPL32 RPL34 RPL35 RPL35A RPL36 RPL36A RPL37 RPL37A RPL38 RPL39 RPL4 RPL41 RPL5 RPL6 RPL7A RPL9 RPLP0 RPLP1 RPLP2 RPS10 RPS12 RPS13 RPS14 RPS15 RPS15A RPS16 RPS18 RPS19 RPS2 RPS20 RPS21 RPS23 RPS25 RPS26 RPS27 RPS27A RPS28 RPS29 RPS3 RPS3A RPS4X RPS5 RPS6 RPS6KA1 RPS6KA4 RPS7 RPS8 RPS9 RPSA RRAS RRBP1 RRP15 RSL24D1 RTF1 RTN3 RTN4 RUFY1 RXRA RYBP S100A10 S100A11 S100A12 S100A4 S100A6 S100A8 S100A9 SAMD9L SAMHD1 SAMSN1 SAP30 SARAF SASH3 SAT1 SATB1 SCAF11 SCAMP2 SCAND1 SCARB2 SCIMP SCLT1 SCML1 SCML4 SCNM1 SCO2 SCPEP1 SDCBP SDF4 SEC11A SEC14L1 SEC61B SEC61G SECTM1 SELENOM SELENOS SELL SELPLG SEMA4A SEPTIN1 SEPTIN2 SEPTIN6 SERF2 SERINC5 SERPINA1 SERPINB1 SERPINB6 SETX SFI1 SFT2D1 SFT2D2 SFXN1 SGK1 SH3BGRL SH3BGRL3 SH3BP1 SH3BP2 SH3GLB1 SH3KBP1 SH3YL1 SHKBP1 SHTN1 SIDT2 SIGLEC10 SIK3 SIPA1 SIPA1L1 SIRPA SIRPB1 SKAP2 SKIL SLA SLC11A1 SLC12A9 SLC15A3 SLC16A3 SLC1A5 SLC24A4 SLC25A13 SLC25A24 SLC25A3 SLC25A6 SLC2A6 SLC31A2 SLC38A1 SLC43A2 SLC4A7 SLC66A3 SLC6A6 SLC75A1 SLC7A7 SLC8A1 SLC9A9 SLCO3A1 SLFN5 SMARCC2 SMCO4 SMIM14 SMNDC1 SMPD1 SMS SNRPD2 SNRPN SNX10 SNX17 SNX18 SNX2 SNX27 SNX3 SOD2 SORT1 SOS2 SOX4 SPAG9 SPCS2 SPCS3 SPECC1 SPG21 SPI1 SPOCK2 SPOPL SPPL2A SPTBN1 SPTLC2 SPTSSA SQOR SQSTM1 SREBF2 SRGAP2 SRGN SRI SRP72 SRSF5 SRSF8 SRSF9 SSBP4 SSH2 SSR1 SSR3 SSR4 ST13 ST8SIA4 STAB1 STAT2 STAT6 STK10 STK17A STMN3 STMP1 STOM STX11 STX12 STX7 STXBP2 SULF2 SULT1A1 SUPT4H1 SUSD3 SVIP SWAP70 SYK SYNGR2 TACC1 TAF10 TAGLN2 TALDO1 TANK TAX1BP1 TBC1D1 TBC1D10C TBC1D9 TBCB TBK1 TBXAS1 TC2N TCF25 TCF4 TCF7 TCF7L2 TCIRG1 TENT5A TESC TESPA1 TET2 TFEB TFEC TGFB1 TGFBI TGOLN2 THEM4 THEMIS2 TIMM8B TIMP1 TIMP2 TK2 TKT TLE5 TLN1 TLR2 TLR4 TLR8 TM7SF3 TM9SF2 TM9SF3 TMBIM4 TMBIM6 TMED5 TMEM123 TMEM127 TMEM147 TMEM154 TMEM160 TMEM165 TMEM167A TMEM170B TMEM176A TMEM176B TMEM179B TMEM204 TMEM205 TMEM208 TMEM219 TMEM238 TMEM258 TMEM263 TMEM33 TMEM41B TMEM50A TMIGD2 TMSB4X TMT1A TMX1 TNFAIP2 TNFAIP8 TNFRSF1A TNFRSF1B TNFRSF4 TNFSF10 TNFSF12 TNFSF13 TNFSF13B TNIP1 TNRC18 TNRC6B TNRC6C TOB1 TOLLIP TOMM20 TOMM7 TOP2B TPGS1 TPI1 TPM3 TPM4 TPP1 TPST2 TPT1 TRABD2A TRADD TRAF3IP3 TRAPPC1 TRAPPC5 TRAT1 TREM1 TRIM38 TRIM8 TRIOBP TRIR TRMT1 TRPS1 TSEN34 TSHZ2 TSPO TTC1 TTC7A TTN TTYH3 TUBA1A TUBGCP2 TUT7 TXK TXN TXNDC17 TYMP TYROBP UBALD2 UBASH3A UBC UBE2A UBE2D1 UBE2J1 UBE2K UBE2L6 UBE2R2 UBL5 UBR2 UBXN11 UBXN4 UNC93B1 UQCR10 UQCR11 UQCRB UQCRC1 UQCRQ USP15 USP4 USP48 USP8 UTRN UVRAG UXT VAMP2 VAMP3 VAMP5 VAMP8 VASP VAV3 VCAN VCL VDAC1 VEZF1 VIM VMA21 VMP1 VNN2 VPS13C VPS26A VPS28 VPS29 VPS4B VSIR VSTM1 VTI1B WAPL WARS1 WAS WASHC4 WDFY2 WDR1 WDR11 WDR83OS WIPF1 WNK1 WSB1 XAF1 XRN2 YBX1 YBX3 YIPF3 YTHDF3 YWHAB YWHAE YWHAH YWHAQ YWHAZ ZBTB38 ZBTB7A ZC3HAV1 ZDHHC7 ZEB2 ZFAND3 ZFAND5 ZFC3H1 ZFHX3 ZFP36 ZFP36L2 ZFYVE16 ZNF106 ZNF267 ZNF385A ZNF467 ZNF524 ZNF706 ZNF91 ZNHIT1 ZSWIM6 ZYX
Column: pnas.2221007120.sd06.xlsx-naïve_CD4_cells-gene
Caption: Dataset S06 (XLSX)  Click here for additional data file

Genes (1290): AAK1 ABHD14A ABHD5 ABI3 ABLIM1 ABRACL ABTB1 ACADVL ACAP1 ACAP2 ACOX1 ACSL1 ACSL4 ACTB ACTN1 ACTR2 ACTR6 ADA2 ADAM10 ADAM15 ADAP1 ADAP2 ADGRE2 ADGRE5 ADISSP AGO4 AGPAT2 AGTPBP1 AGTRAP AHNAK AHR AIF1 AKAP13 AKTIP ALDH1A1 ALDH2 ALDH3B1 ALOX5 ANAPC16 ANK3 ANKRD12 ANKRD36 ANKRD36C ANKRD49 ANPEP ANXA2 ANXA2R ANXA4 ANXA5 AOAH AP1B1 AP1S2 AP2A1 AP2S1 AP5B1 APAF1 APLP2 APOBEC3A APOBEC3G APOBR AQP3 ARAP1 ARAP2 ARF3 ARGLU1 ARHGAP15 ARHGAP24 ARHGAP26 ARHGAP27 ARHGEF1 ARID1A ARID3A ARID4B ARID5B ARL4C ARL6IP5 ARPC1B ARPC2 ARPC3 ARPC5 ARRB1 ARRB2 ASAH1 ASCL2 ASGR1 ATF7IP2 ATG16L2 ATG3 ATOX1 ATP5F1E ATP5IF1 ATP5MF ATP5MJ ATP5PB ATP6AP2 ATP6V0A1 ATP6V0B ATP6V0C ATP6V0D1 ATP6V0E2 ATP6V1A ATP6V1B2 ATP6V1F ATRX B2M BACH1 BASP1 BAZ2B BCL11B BCL2A1 BCL6 BICD2 BID BIN1 BLOC1S1 BLVRA BLVRB BMP2K BNIP3L BRD2 BRI3 BST1 BTG1 BTK BTN3A2 BUB3 C11orf21 C12orf57 C16orf54 C19orf38 C1orf162 C1orf56 C3AR1 C5AR1 C6orf62 C9orf72 CA5B CACYBP CALHM6 CALM1 CALM2 CALML4 CAMK1 CAMK4 CAMKK2 CANX CAP1 CAPG CAPNS1 CAPZA2 CARD16 CARHSP1 CARS2 CASK CASP1 CASP6 CASP8 CASP8AP2 CAST CAT CBL CCDC107 CCDC66 CCDC69 CCDC88A CCDC88B CCND2 CCNY CCPG1 CCR1 CCR7 CCSER2 CCT4 CD14 CD163 CD1D CD2 CD226 CD247 CD27 CD28 CD300A CD300C CD300E CD300LF CD302 CD33 CD36 CD3D CD3E CD3G CD40LG CD47 CD5 CD52 CD55 CD6 CD63 CD68 CD69 CD7 CD74 CD81 CD86 CD8B CD93 CD96 CD99 CDA CDC14A CDC42 CDC42SE2 CDK2AP1 CDKN1B CDKN1C CEBPA CEBPB CEBPD CELF2 CENPC CEP170 CERT1 CFAP97 CFD CFL1 CFP CHCHD10 CHD2 CHD3 CHD9 CHMP1B CHP1 CHPT1 CHST15 CIITA CIMAP1B CIRBP CITED2 CKAP4 CLDND1 CLEC12A CLEC2D CLEC4A CLEC4E CLEC7A CLTC CMIP CMPK1 CMTM6 CNOT6L CNPY3 COLGALT1 COMMD6 COMT COPA CORO1B CORO1C COTL1 COX8A CPD CPEB4 CPPED1 CPVL CR1 CREB5 CREBBP CREBZF CREG1 CRTAP CSF1R CSF2RA CSF2RB CSF3R CST3 CSTA CSTB CTBP2 CTNNA1 CTSB CTSD CTSH CTSS CTSZ CUTA CUX1 CX3CR1 CXCL16 CXCR3 CYB5R4 CYBA CYBB CYFIP1 CYLD CYP1B1 CYP27A1 CYRIA CYRIB CYTH4 CYTIP DAPP1 DAZAP2 DBNL DDIT4 DDX21 DDX24 DENND10 DENND2D DENND3 DENND5A DGKA DICER1 DMXL2 DNAJC19 DNAJC9 DOCK2 DOCK5 DOK3 DPP4 DPYD DPYSL2 DSE DST DUSP1 DUSP2 DUSP22 DUSP6 DYNLL1 DYRK2 EAF2 EEF1A1 EEF1B2 EEIG1 EFHD2 EHBP1L1 EIF1AY EIF3A EIF4A1 EIF4EBP1 ELOB EMB EMILIN2 EML4 ENO1 ENTPD1 ENY2 EP300 EPB41 EPB41L3 EPC1 EPN1 ERGIC1 ESCO1 ETS1 ETS2 EVI2A EVI2B EVI5 EVL F13A1 FAM107B FAM110A FAM120A FAR1 FAU FBLN5 FBP1 FBXL5 FCER1G FCGR1A FCGR2A FCGR2B FCGR3A FCGRT FCMR FCN1 FDFT1 FERMT3 FES FEZ2 FGD2 FGD4 FGL2 FGR FKBP15 FKBP1A FLNA FLOT1 FLOT2 FLT3LG FMNL1 FNBP4 FNDC3B FOS FOSL2 FPR1 FRAT2 FRY FTH1 FTL FUCA2 FXYD1 FXYD5 FYN G6PD GAA GABARAP GALNT1 GAPDH GAPT GAS7 GASK1B GATAD1 GBP5 GCA GCC2 GDI2 GIMAP1 GIMAP4 GIMAP5 GIMAP7 GIMAP8 GLIPR1 GLIPR2 GLRX GLUL GNAI2 GNAQ GNB1 GNB2 GNB4 GNG10 GNG5 GNLY GNS GOLGA8A GPBAR1 GPBP1 GPCPD1 GPR171 GPR174 GPR183 GRB2 GRINA GRK2 GRK3 GRN GSAP GSN GSTK1 GSTO1 GSTP1 GTF2I GYPC GZMA GZMK GZMM H1-3 H1-4 H2AJ H3-3A H4C3 HAVCR2 HAX1 HCK HCLS1 HDAC9 HEBP1 HELB HERPUD1 HEXIM1 HHEX HIF1A HINT1 HIPK3 HK3 HLA-A HLA-C HLA-DMA HLA-DMB HLA-DPA1 HLA-DPB1 HLA-DQA1 HLA-DQA2 HLA-DQB1 HLA-DRA HLA-DRB1 HLA-DRB5 HLA-E HLA-F HMGN1 HMOX1 HMOX2 HNMT HNRNPA1 HNRNPF HNRNPH1 HNRNPH2 HOMER3 HOOK3 HRH2 HSBP1 HSPA1A HSPA6 HSPA8 HVCN1 ICOS ID2 ID3 IER3 IER5 IER5L IFI30 IFITM1 IFITM2 IFITM3 IFNGR1 IFNGR2 IGF2R IGFBP7 IGSF6 IKZF1 IKZF3 IL10RB IL13RA1 IL17RA IL18 IL2RG IL32 IL7R IMP3 IMPA2 IMPDH1 INPP4B INPP5D INPPL1 IQGAP1 IQSEC1 IRAG2 IRAK3 IRF1 IRF2BP2 IRF3 IRF5 IRF8 IRS2 ISCU ISG20 ITGA4 ITGAL ITGAM ITGAX ITGB1 ITGB2 ITGB7 ITK ITM2A ITPRIPL2 JAK1 JAK2 JAML JDP2 JUN JUNB KCNE3 KCTD12 KCTD20 KDM1B KIAA0513 KIAA0930 KIF2A KLF10 KLF2 KLF4 KLF7 KLRB1 KMT2A KRT10 KYNU LACTB LAIR2 LAMTOR1 LAMTOR2 LAMTOR4 LAP3 LAPTM4A LAPTM5 LAT LAT2 LBH LCK LCP1 LDHB LDLRAP1 LEF1 LEPROT LEPROTL1 LFNG LGALS1 LGALS2 LGALS3 LGALS9 LILRA1 LILRA2 LILRA5 LILRA6 LILRB1 LILRB2 LILRB3 LILRB4 LIME1 LIPA LMO2 LMO4 LPCAT2 LPGAT1 LRP1 LRRC25 LRRFIP1 LRRK2 LSP1 LST1 LTA4H LTB LTBR LUC7L3 LY86 LY9 LY96 LYAR LYL1 LYN LYST LYZ MACROH2A1 MAD1L1 MAF MAFB MAL MAML2 MAN2B1 MANBA MAP2K3 MAP3K1 MAP3K11 MAP3K2 MAP3K20 MAP3K3 MAP3K8 MAPK1 MAPK14 MARCKS MARCKSL1 MARCO MBD2 MBOAT7 MCL1 MCOLN1 MCTP1 MCUB MDFIC MED10 MED13L MEF2A MEF2C MEFV MEGF9 MESD METRNL METTL23 METTL9 MFSD1 MGAT1 MGAT4A MGST1 MGST2 MIDN MIF MIS18BP1 MLLT3 MNDA MOB1A MPEG1 MPHOSPH8 MPP1 MS4A4A MS4A6A MS4A7 MSN MSR1 MSRB1 MSRB2 MT-CO1 MT-CO3 MT-ND1 MT-ND4L MTERF4 MTPN MTRFR MTSS1 MXD1 MYADM MYC MYD88 MYL12A MYL12B MYL6 MYO15B MYO1F MYO1G MYO9B MYOF MZT2A MZT2B N4BP2L2 NAAA NACC2 NADK NAGA NAGK NAIP NAMPT NAP1L1 NAP1L4 NARS1 NBEAL2 NBPF14 NCF1 NCF2 NCF4 NCK2 NCKAP1L NCOA4 NCOR2 NDUFA2 NDUFB1 NDUFB2 NFAM1 NFE2 NFKBIZ NHSL2 NICOL1 NINJ1 NKG7 NKTR NME2 NMRK1 NOP10 NOP53 NOSIP NOTCH2 NPC2 NPL NPM1 NPTN NRG1 NRGN NRIP1 NSD3 NSMCE3 NUDT16 NUDT3 NUMB NUP214 NXF1 OAS1 OAZ1 OAZ2 OCIAD2 ODF2L OFD1 OGFRL1 OPTN ORMDL1 OSBPL11 OSCAR OTULINL OXLD1 OXNAD1 P2RY13 PABPC1 PABPC4 PAK1 PARVG PASK PATJ PAXX PBX4 PBXIP1 PCBP1 PCED1B PDCD1 PDCD6IP PDE7A PDK4 PDXK PEA15 PEBP1 PECAM1 PELI1 PGD PGLS PHC2 PHF1 PHF20L1 PHPT1 PICALM PIK3AP1 PIK3IP1 PIK3R1 PILRA PIM1 PIP4K2A PITPNC1 PKM PLAAT4 PLAC8 PLAUR PLBD1 PLCB2 PLCG2 PLD3 PLD4 PLEK PLEKHB2 PLEKHO1 PLEKHO2 PLSCR1 PLXDC2 PLXNB2 PLXNC1 PMS1 PNISR PNPLA6 POLE4 POLR2L POMP POU2F2 PPDPF PPM1F PPP1R15A PPP1R2 PPP1R35 PPP2R5C PPT1 PRAM1 PRCP PRDM1 PRDX2 PRELID1 PRKACA PRKACB PRKAR1A PRKCB PRKCD PRKCH PRMT2IP PRR13 PSAP PSEN1 PSIP1 PSMA4 PSMB3 PSMB9 PTAFR PTBP3 PTEN PTGER2 PTGES3 PTK2B PTMS PTPN12 PTPN18 PTPN6 PTPN7 PTPRE PTPRJ PTTG1IP PYCARD PYGL PYHIN1 QKI QPCT RAB10 RAB11FIP1 RAB24 RAB27A RAB31 RAB32 RAB3D RAB5IF RAB7A RAC1 RAC2 RACK1 RALB RAN RAP1B RAPGEF6 RARA RASA3 RASAL3 RASGRP1 RASGRP4 RASSF2 RASSF4 RASSF7 RB1 RBM47 RBM5 RBP7 RBPJ RCAN3 REL RELT RESF1 RGCC RGS18 RGS2 RHOA RHOB RHOC RHOF RHOG RHOH RHOQ RIC3 RILPL2 RIN2 RIN3 RNASE6 RNASEK RNASET2 RNF126 RNF13 RNF130 RNF141 RNF144B RNF149 RNF19A RNF214 RNF24 RNH1 RNMT RNPEP RORA RP2 RPL10 RPL10A RPL11 RPL13 RPL14 RPL18 RPL18A RPL19 RPL23A RPL24 RPL28 RPL29 RPL3 RPL30 RPL32 RPL34 RPL35 RPL35A RPL36 RPL36AL RPL39 RPL41 RPL5 RPL7A RPL9 RPN1 RPS10 RPS12 RPS15 RPS15A RPS17 RPS18 RPS19 RPS21 RPS23 RPS25 RPS26 RPS27 RPS27A RPS28 RPS29 RPS3 RPS4X RPS4Y1 RPS5 RPS6KA4 RPS7 RPSA RRAS RRBP1 RSBN1 RTN3 RTN4 RXRA RYBP S100A10 S100A11 S100A12 S100A4 S100A6 S100A8 S100A9 S1PR1 S1PR4 SAMD3 SAMHD1 SARAF SAT1 SCARB2 SCIMP SCLT1 SCPEP1 SDCBP SEC11A SEC14L1 SECTM1 SELENOM SELENOW SELPLG SEMA4A SEMA4D SENP7 SEPTIN1 SEPTIN6 SEPTIN7 SERF2 SERP1 SERPINA1 SERPINB1 SERPINB6 SFI1 SFT2D2 SFXN1 SGK1 SH2B3 SH2D1A SH3BGRL SH3BGRL3 SH3BP2 SHKBP1 SHTN1 SIDT2 SIGIRR SIGLEC10 SIRPA SIRPB1 SIT1 SKAP1 SKAP2 SKP1 SLAMF1 SLC11A1 SLC12A9 SLC15A3 SLC16A3 SLC24A4 SLC25A37 SLC25A6 SLC2A3 SLC2A4RG SLC2A6 SLC31A2 SLC36A4 SLC38A1 SLC43A2 SLC4A7 SLC6A6 SLC7A7 SLC8A1 SLC9A9 SLF1 SLFN12L SLFN5 SMAP2 SMCHD1 SMCO4 SMDT1 SMIM14 SNAP23 SNRPN SNX10 SNX18 SNX2 SNX27 SNX3 SOD1 SOD2 SORL1 SORT1 SOX4 SP140L SPECC1 SPG11 SPG21 SPI1 SPOCK2 SPOPL SPTLC2 SQSTM1 SRGAP2 SRGN SRSF2 SRSF5 SRSF7 SS18L2 SSH2 SSR2 ST8SIA1 STAB1 STAT2 STAT4 STAT6 STING1 STK17A STK4 STMN3 STMP1 STX11 STX7 STXBP2 SULF2 SULT1A1 SUPT4H1 SUSD3 SVIP SWAP70 SYK SYNE2 SYNGR2 SYNRG SYTL1 TACC1 TAF1D TAGAP TAGLN2 TALDO1 TARS3 TBC1D10C TBC1D4 TBC1D9 TBXAS1 TC2N TCF4 TCF7 TCF7L2 TCIRG1 TENT5A TERF2IP TESC TESPA1 TET2 TFEB TFEC TGFBI THAP7 THEM4 THEMIS THEMIS2 THOC3 TIGIT TIMP1 TIMP2 TKT TLE3 TLE5 TLN1 TLR1 TLR2 TLR4 TLR8 TMEM127 TMEM154 TMEM167A TMEM170B TMEM176A TMEM176B TMEM191B TMEM204 TMEM205 TMEM223 TMEM238 TMEM243 TMEM35B TMT1A TNFAIP2 TNFAIP8 TNFRSF1A TNFRSF1B TNFRSF25 TNFRSF4 TNFSF10 TNFSF13 TNFSF13B TNRC18 TOMM20 TOMM7 TPI1 TPM3 TPP1 TRADD TRAF1 TRAF3IP3 TRAF5 TRAPPC2 TRAPPC5 TRAT1 TREM1 TRIM38 TRIM59 TRIM8 TRIOBP TRMT1 TSPAN4 TSPO TSTD1 TTC14 TTC39C TTC7A TTYH3 TUBA1A TUBA1B TUBA4A TUT4 TUT7 TXNDC17 TYMP TYROBP UBC UBE2D1 UBE2E2 UBE2J1 UBE2R2 UCP2 UNC119 UNC93B1 UQCRC1 UQCRQ URI1 USP15 VAMP2 VAMP3 VAMP8 VASP VAV3 VCAN VCL VMP1 VNN2 VSIR VSTM1 WARS1 WAS WASF2 WASHC4 WDFY2 WDFY3 WDR11 WSB1 YBX1 YBX3 YPEL2 YWHAE YWHAH ZAP70 ZBTB7A ZC3HAV1 ZDHHC7 ZEB2 ZFAND5 ZFHX3 ZFP36 ZFP36L1 ZFP36L2 ZFYVE16 ZMIZ1 ZNF106 ZNF292 ZNF385A ZNF467 ZNF737 ZNF831 ZRANB2 ZSWIM6 ZYX
Column: pnas.2221007120.sd06.xlsx-Th1-Unnamed_0
Caption: Dataset S06 (XLSX)  Click here for additional data file

Genes (1368): A1BG AAK1 ABHD14B ABHD2 ABHD5 ABI3 ABTB1 ACADVL ACAP1 ACAP2 ACSL1 ACSL4 ACTB ACTN1 ACTN4 ACTR2 ADA2 ADAM10 ADAM15 ADAM17 ADAM19 ADAP1 ADAP2 ADCY7 ADD3 ADGRE2 ADGRE5 ADISSP AFTPH AGO4 AGPAT2 AGTRAP AHNAK AHR AIF1 AKAP13 AKNA AKR1A1 ALDH2 ALDH3B1 ALOX5 ALOX5AP AMPD2 ANK3 ANKRD36 ANKRD36B ANKRD36C ANP32A ANPEP ANXA2 ANXA2R ANXA4 ANXA5 AOAH AP1S2 AP2A1 AP2M1 AP2S1 AP3M2 APAF1 APLP2 APMAP APOBEC3A APOBEC3C APOBEC3G APOBR APRT AQP3 ARAP1 ARF3 ARF5 ARHGAP15 ARHGAP18 ARHGAP24 ARHGAP26 ARHGAP27 ARHGAP30 ARHGAP4 ARHGAP5 ARHGAP9 ARID1A ARID3A ARID5B ARL4C ARL6IP5 ARMH1 ARPC1B ARPC2 ARPC3 ARPC4 ARPC5 ARRB1 ARRB2 ARRDC3 ASAH1 ASAP1 ASCL2 ASGR1 ASXL1 ATF7IP2 ATG16L2 ATG3 ATOSB ATOX1 ATP1B3 ATP2B1 ATP5F1E ATP5MF ATP5MJ ATP5PB ATP6AP1 ATP6AP2 ATP6V0A1 ATP6V0B ATP6V0C ATP6V0D1 ATP6V0E1 ATP6V0E2 ATP6V1A ATP6V1B2 ATP6V1F ATP8B2 AZI2 B4GALT1 BACH1 BASP1 BAZ1A BAZ2B BCKDK BCL11B BCL2 BCL2A1 BCL6 BEX2 BEX3 BICD2 BID BIN1 BIRC3 BLOC1S1 BLVRA BLVRB BMP2K BNIP2 BNIP3L BORCS5 BRI3 BRK1 BST1 BST2 BTF3 BTK C11orf21 C12orf57 C16orf54 C19orf38 C3AR1 C5AR1 C6orf62 C9orf72 CALHM6 CALM1 CALM2 CALM3 CALML4 CAMK1 CAMK4 CAMKK2 CAP1 CAPG CAPNS1 CAPZA1 CAPZA2 CAPZB CARD16 CASP1 CAST CAT CCDC50 CCDC66 CCDC69 CCDC88A CCDC88B CCL5 CCND2 CCNG1 CCNY CCPG1 CCR1 CCR2 CCR4 CCR7 CCSER2 CD14 CD163 CD1D CD2 CD200R1 CD247 CD27 CD300A CD300E CD300LF CD302 CD33 CD36 CD3D CD3E CD3G CD4 CD40LG CD44 CD47 CD5 CD52 CD63 CD68 CD69 CD7 CD74 CD81 CD86 CD93 CD96 CDA CDC14A CDC25B CDC42 CDC42EP3 CDK2AP1 CDKN1C CDR2 CEBPA CEBPB CEBPD CELF1 CELF2 CENPC CERT1 CFAP36 CFAP97 CFD CFL1 CFLAR CFP CHCHD5 CHD2 CHD9 CHMP2A CHMP4B CHP1 CHPT1 CHST15 CIAO2A CIITA CIMAP1B CISH CKAP4 CKLF CLEC12A CLEC2B CLEC4A CLEC4E CLEC7A CLIC1 CLTA CLTC CMC1 CMIP CMTM3 CMTM6 CMTM8 CNPY3 COMMD6 COMT COPA CORO1A CORO1C COTL1 COX5A COX5B COX6B1 COX7C COX8A CPD CPPED1 CPVL CR1 CRBN CREB5 CREBBP CREG1 CRTAP CSF1R CSF2RA CSF2RB CSF3R CSGALNACT1 CSGALNACT2 CSNK1A1 CST3 CST7 CSTA CSTB CTBP2 CTBS CTNNA1 CTSB CTSC CTSD CTSH CTSS CTSZ CUTA CUX1 CX3CR1 CXCL16 CXCR3 CYB5R4 CYBA CYBB CYFIP1 CYLD CYP1B1 CYP27A1 CYRIA CYRIB CYTH4 DAPP1 DAZAP2 DBI DBNL DCP2 DDAH2 DDIT4 DDX24 DDX6 DEF8 DEGS1 DENND10 DENND3 DGKA DIAPH2 DICER1 DMXL2 DNAJB9 DNAJC1 DNAJC10 DNAJC13 DOCK2 DOCK5 DOCK8 DOK3 DPYD DPYSL2 DRAP1 DSE DSTN DUSP1 DUSP2 DUSP6 DYNLL1 DYNLT1 ECHDC1 EEF1A1 EEF1B2 EEF1G EEIG1 EFHD2 EHBP1L1 EIF1AY EIF3A EIF3D EIF3E EIF4A1 EIF4E2 EIF4EBP1 EIF4G2 ELOB EMILIN2 EMP3 ENO1 ENTPD1 ENY2 EP300 EPB41 EPB41L3 EPN1 ERCC1 ERGIC1 ERICH1 ERN1 ETS1 ETS2 EVI2A EVI2B EVI5 EVL F13A1 FABP5 FAM107B FAM110A FAM120A FAM91A1 FAR1 FAU FBLN5 FBP1 FBXL5 FCER1G FCGR1A FCGR2A FCGR2B FCGR3A FCGRT FCN1 FERMT3 FES FEZ2 FGD2 FGD4 FGL2 FGR FKBP15 FKBP1A FLNA FLOT2 FLT3LG FMNL1 FNBP4 FNDC3B FOS FOSL2 FPR1 FRAT2 FRMD4B FTH1 FTL FUOM FXYD1 FXYD5 FXYD7 G6PD GAA GABARAP GALNT1 GALT GAPDH GAPT GAS7 GASK1B GATA3 GBP5 GCA GCC2 GCSAM GDI2 GIMAP5 GIMAP7 GIMAP8 GLIPR1 GLIPR2 GLRX GLTP GLUL GM2A GMIP GNAI2 GNAI3 GNB1 GNB2 GNB4 GNG5 GNLY GNS GOLGA8A GORASP2 GPBAR1 GPCPD1 GPR171 GPR183 GRB2 GRINA GRK2 GRK3 GRN GSAP GSN GSTK1 GSTO1 GSTP1 GTF2I GTF3A GYG1 GYPC GZMA GZMK H1-3 H1-4 H2AJ H3-3A H4C3 HACD4 HAPLN3 HAVCR2 HCK HCLS1 HCST HDAC9 HELB HERPUD1 HEXB HEXIM1 HHEX HIF1A HINT1 HIPK3 HK3 HLA-DMA HLA-DMB HLA-DPA1 HLA-DPB1 HLA-DQA1 HLA-DQA2 HLA-DQB1 HLA-DRA HLA-DRB1 HLA-DRB5 HMGN1 HMGN3 HMOX1 HNMT HNRNPA1 HOMER3 HRH2 HSBP1 HSD17B11 HSD17B7 HSH2D HSPA1A HSPA6 HSPA8 HSPE1 HVCN1 ID2 ID3 IER2 IER3 IER5 IER5L IFI27L2 IFI30 IFITM1 IFITM2 IFITM3 IFNGR1 IFNGR2 IGF2R IGFBP7 IGSF6 IKZF1 IKZF3 IL10RB IL13RA1 IL17RA IL18 IL2RG IL32 IL7R IMPA2 IMPDH1 INPP4B INPP5D INPPL1 IQGAP1 IQSEC1 IRAG2 IRAK3 IREB2 IRF1 IRF2BP2 IRF8 IRS2 ISG20 ITGA5 ITGAL ITGAM ITGAX ITGB1 ITGB2 ITGB7 ITK ITM2A ITM2B ITPRIPL2 JAK2 JAML JDP2 JMJD1C JPT1 JUN KCNE3 KCNK6 KCTD12 KDM1B KIAA0513 KIAA0930 KIF2A KLF10 KLF2 KLF4 KLF6 KMT2C KYNU LACTB LAIR1 LAMP1 LAMP2 LAMTOR1 LAMTOR2 LAMTOR4 LAMTOR5 LAP3 LAPTM4A LAPTM5 LASP1 LAT LAT2 LCK LCP1 LDHB LEF1 LEPROT LEPROTL1 LFNG LGALS1 LGALS2 LGALS3 LGALS9 LILRA1 LILRA2 LILRA5 LILRB1 LILRB2 LILRB3 LILRB4 LIME1 LIMS1 LIPA LMO2 LPCAT2 LPIN2 LRP1 LRRC25 LRRFIP1 LRRK2 LSP1 LST1 LTA4H LTB LTBR LY86 LY96 LYAR LYL1 LYN LYST LYZ MACROH2A1 MAFB MAL MAN2B1 MANBA MAP2K3 MAP3K11 MAP3K2 MAP3K20 MAP3K3 MAP3K8 MAPK1 MAPK14 MAPKAPK3 MARCKS MBD2 MBOAT7 MCL1 MCTP1 MCUB MDFIC MED13L MEF2A MEF2C MEFV MEGF9 METRNL METTL9 MFSD1 MGAT1 MGAT4A MGST1 MGST2 MICU1 MIDN MIF MIS18BP1 MKNK2 MLLT3 MNDA MOB1A MPEG1 MPHOSPH8 MPP1 MS4A4A MS4A6A MS4A7 MSN MSR1 MSRB1 MSRB2 MT-CO1 MT-CO3 MT-ND1 MT-ND4L MT2A MTDH MTPN MTSS1 MXD1 MYADM MYC MYD88 MYL12A MYL6 MYO15B MYO1F MYO1G MYO9B MYOF MZT2A MZT2B NAA38 NAAA NACA NACC2 NADK NAGA NAGK NAIP NAMPT NBEAL2 NBPF14 NBPF19 NCF1 NCF2 NCF4 NCK2 NCKAP1L NCOA1 NCOA4 NCOA7 NCOR2 NDFIP1 NDUFB1 NDUFB2 NDUFB7 NDUFS6 NEFL NFAM1 NFE2 NFKBIZ NHSL2 NICOL1 NIN NINJ1 NKG7 NLRP3 NME3 NOP10 NOP53 NOSIP NOTCH2 NPAT NPC2 NPL NPM1 NPTN NRG1 NRGN NRIP1 NSD3 NSMCE1 NUDT16 NUMB NUP214 OAS1 OAZ1 OAZ2 OCIAD2 OGFR OGFRL1 OPTN ORMDL1 OS9 OSBPL11 OSBPL8 OSCAR OSTF1 OTULINL OXLD1 OXNAD1 P2RX7 P2RY10 P2RY13 PABPC1 PAG1 PAK1 PAK2 PARP14 PARVG PASK PATJ PBXIP1 PCBP1 PDE7A PDK4 PDXK PEA15 PEBP1 PECAM1 PELI1 PFN1 PGAM1 PGD PGK1 PGLS PHC2 PHF1 PHF20L1 PHF21A PHPT1 PICALM PIK3AP1 PIK3CG PIK3IP1 PIK3R1 PILRA PKM PKN2 PLAAT3 PLAC8 PLAUR PLBD1 PLCB1 PLCB2 PLD3 PLEC PLEK PLEKHA1 PLEKHB2 PLEKHO1 PLEKHO2 PLIN3 PLSCR1 PLSCR3 PLXDC2 PLXNB2 PLXNC1 PLXND1 PNPLA6 POLD4 POLE4 POLR2E POLR2L POMP POU2F2 PPA1 PPDPF PPIB PPM1F PPP1CA PPP1R15A PPP1R18 PPP1R2 PPT1 PRAM1 PRCP PRDX2 PRELID1 PRF1 PRKACA PRKAG2 PRKAR1A PRKCA PRKCB PRKCD PRMT2IP PRR13 PSAP PSEN1 PSIP1 PSMA4 PSMB10 PSMB3 PTAFR PTBP3 PTEN PTGER2 PTK2B PTMS PTP4A2 PTPN12 PTPN18 PTPN6 PTPRC PTPRE PTPRJ PTTG1IP PYCARD PYGL QKI QPCT RAB10 RAB11FIP1 RAB1B RAB24 RAB27A RAB31 RAB32 RAB3D RAB5C RAB5IF RAB7A RAC1 RACK1 RAF1 RALB RAP1B RARA RASGRP4 RASSF1 RASSF2 RASSF4 RB1 RB1CC1 RBM47 RBP7 RBPJ RCAN3 RCOR1 REL RELT REXO2 RGCC RGS18 RGS19 RGS2 RHOA RHOB RHOC RHOG RHOH RHOQ RIC3 RIN2 RIN3 RIOK3 RNASE6 RNASEK RNF13 RNF130 RNF144B RNF149 RNF166 RNF181 RNF213 RNF24 RNH1 RNPEP ROGDI RP2 RPL10 RPL10A RPL11 RPL12 RPL13 RPL14 RPL15 RPL17 RPL18 RPL18A RPL19 RPL21 RPL22 RPL23A RPL24 RPL26 RPL27 RPL27A RPL28 RPL29 RPL3 RPL30 RPL32 RPL34 RPL35 RPL35A RPL36 RPL36A RPL36AL RPL37 RPL38 RPL39 RPL4 RPL41 RPL5 RPL6 RPL7A RPL8 RPL9 RPLP0 RPLP1 RPLP2 RPN1 RPS10 RPS12 RPS13 RPS14 RPS15 RPS15A RPS16 RPS18 RPS19 RPS2 RPS21 RPS23 RPS25 RPS26 RPS27 RPS27A RPS28 RPS29 RPS3 RPS3A RPS4X RPS4Y1 RPS5 RPS6 RPS6KA4 RPS7 RPS8 RPSA RRAS RRBP1 RTKN2 RTN3 RTN4 RXRA RYBP S100A10 S100A11 S100A12 S100A4 S100A6 S100A8 S100A9 S1PR1 S1PR4 SAMHD1 SARAF SASH3 SAT1 SAT2 SCAF11 SCARB2 SCIMP SCML4 SCPEP1 SDCBP SEC11A SEC11C SEC14L1 SECTM1 SELENOM SELL SELPLG SEMA4A SEMA4D SENP7 SEPTIN1 SEPTIN2 SERF2 SERINC3 SERPINA1 SERPINB1 SERPINB6 SESTD1 SFT2D1 SFXN1 SGK1 SH2B3 SH3BGRL SH3BGRL3 SH3BP2 SH3GLB1 SH3KBP1 SHKBP1 SHOC2 SHTN1 SIDT2 SIGLEC10 SIRPA SIRPB1 SIT1 SKAP1 SKAP2 SLA SLC11A1 SLC12A6 SLC12A9 SLC15A3 SLC16A3 SLC20A1 SLC24A4 SLC25A24 SLC25A37 SLC25A6 SLC27A3 SLC2A6 SLC31A2 SLC38A1 SLC43A2 SLC4A7 SLC66A2 SLC6A6 SLC7A7 SLC8A1 SLFN5 SLIRP SMAP2 SMCO4 SMDT1 SMIM14 SNAP23 SNRPD2 SNRPN SNX10 SNX18 SNX2 SNX27 SNX3 SOCS1 SOD1 SOD2 SORT1 SOS2 SOX4 SP3 SPCS2 SPECC1 SPG11 SPG21 SPI1 SPOCK2 SPOPL SPTAN1 SPTLC2 SQSTM1 SRA1 SRGAP2 SRGN SRSF5 SRSF7 SRSF8 SSH2 SSR1 SSR2 SSR4 ST3GAL5 ST8SIA4 STAB1 STAT2 STAT6 STK10 STK38L STK4 STMN3 STMP1 STOM STX10 STX11 STX7 STXBP2 SULF2 SULT1A1 SUPT4H1 SVIP SWAP70 SYK SYNE1 SYNGR2 TACC1 TAGAP TAGLN2 TALDO1 TANK TAOK1 TAX1BP1 TBC1D9 TBXAS1 TC2N TCF4 TCF7 TCF7L2 TCIRG1 TENT5A TESC TESPA1 TET2 TFEB TFEC TGFB1 TGFBI TGFBR2 THAP7 THEM4 THEMIS2 THOC3 TIMM8B TIMP2 TKT TLE3 TLE5 TLK1 TLN1 TLR1 TLR2 TLR4 TLR8 TMBIM4 TMEM123 TMEM154 TMEM167A TMEM170B TMEM176A TMEM176B TMEM204 TMEM205 TMEM219 TMEM238 TMEM243 TMEM33 TMSB4X TMT1A TNFAIP2 TNFAIP8 TNFRSF1A TNFRSF1B TNFRSF25 TNFRSF4 TNFSF13 TNFSF13B TNIK TNRC18 TOMM20 TOMM6 TOMM7 TPD52L2 TPI1 TPM3 TPP1 TPST2 TPT1 TRABD2A TRADD TRAF3IP3 TRAF5 TRAM1 TRAPPC5 TRAT1 TREM1 TRIM38 TRIM8 TRIOBP TRIP12 TRMT1 TRPS1 TSEN34 TSPAN14 TSPAN4 TSPO TSPYL2 TSTD1 TTC14 TTC39C TTYH3 TUBA1A TUBA1B TUT4 TUT7 TXN TXNDC17 TYMP TYROBP UBC UBE2D1 UBE2E2 UBE2J1 UBE2R2 UCP2 UNC119 UNC93B1 UQCR11 UQCRC1 UQCRQ URI1 USP15 USP46 UXT VAMP3 VAMP5 VAMP8 VASP VAV3 VCAN VCL VMP1 VNN2 VPS29 VPS35 VSIR VSTM1 WAC WARS1 WAS WASF2 WASHC1 WASHC4 WDFY2 WDFY3 WDR11 WDR83OS WIPF1 WSB1 XBP1 XPO1 YBX3 YWHAE YWHAH YWHAZ ZBTB25 ZBTB7A ZC3HAV1 ZDHHC20 ZDHHC7 ZEB2 ZFAND5 ZFHX3 ZFP36 ZFP36L1 ZFYVE16 ZNF106 ZNF217 ZNF385A ZNF467 ZNF518A ZRANB2 ZSWIM6 ZYX
Column: pnas.2221007120.sd06.xlsx-Th2-Unnamed_0
Caption: Dataset S06 (XLSX)  Click here for additional data file

Paper: PMC10293805 (part 15 of 24)
